Paper: PMC11688255
Gene lists read by software from the paper's tables and supplementary files (Rummagene). Names were converted to human gene symbols, whatever the organism studied; row order is not kept.

Column: 432_2024_6071_MOESM1_ESM.docx-0-Gene
Genes (98): ADH1B, AGT, AKAP6, ALDH1A3, AMIGO2, ANGPT1, ANPEP, APOD, AQP3, ATP2C2, BOK, CALB1, CDH17, CELF2, CFC1B, CFD, CNN1, COL4A3, COL4A4, COXFA4L2, CPE, CRTAC1, CRYAB, CSRP1, CTNNA2, DISP3, DMKN, DPP10, DPP6, DPT, EFCAB12, EGLN3, ENDOD1, FABP3, FAP, FGFR3, FOS, FOXF1, FREM1, GHRL, GPER1, GPR35, HEPH, HR, HSPA2, INS-IGF2, ITGA2, JCHAIN, KCTD12, KLKB1, LCAT, LFNG, LMOD1, LRP1B, MAP3K20, MATN2, MBOAT4, MEIS3, MFAP4, MN1, MNX1, MYO7B, NAT1, NICOL1, NMB, OLFML3, OPCML, PAPPA2, PDK4, PDZRN4, PHGR1, PLAAT1, PLAAT4, PLAGL1, PLXNB3, POSTN, PPARGC1A, PRAG1, PRKCB, PRR29, PTCHD4, RAMP1, REEP6, RELN, SERPINA6, SLC16A12, SLC17A9, SORCS2, SSX2IP, STXBP5L, SYNM, SYT13, TENT5C, TPM2, TPPP3, TRPA1, TSPAN18, VGF
